Paper: PMC6509138 (part 1 of 2)
Gene lists read by software from the paper's tables and supplementary files (Rummagene). Names were converted to human gene symbols, whatever the organism studied; row order is not kept.

Column: 42003_2019_405_MOESM5_ESM.xlsx-Annotation-Input_ID
Caption: 1503 and 1597 detected proteins in TA and Sol of all genotypes, we identified **2**  Supplementary Data 2
Genes (362): NT5C1A, SMTNL2, MYBPC2, MYLK2, SEPTIN11, KGD4, DIAPH1, OGN, GBE1, MTDH, CDH13, DLST, RANBP1, COQ8A, SQSTM1, ECI1, FTH1, TPM2, TNNI2, DDX3Y, SEC31A, DHRS1, APOO, APOBEC2, ANXA5, RPLP0, ERGIC1, ATP5MG, PPP5C, H1-0, ESYT2, CAST, SRSF5, FABP3, PHYH, SAR1A, AKT2, LRPAP1, ATP5ME, TCAP, PDS5B, TMX2, NDUFV1, FSD2, NQO1, ACTN2, NDUFS8, LMNA, RAB1B, CALM1, RPL15, UQCRB, PADI2, PRELP, COX7A2, DNAJC5, ANXA3, TUBA8, COX5A, RPL18, FMOD, NDUFA5, NME2, CAV3, PLIN1, EFL1, ACTN3, MYH11, NDUFA2, CAMK2D, ABAT, RPS18, SLC37A4, CA3, COQ7, ARPC1A, FLNC, COPS2, ACYP2, TNNC2, HNRNPF, SSPN, ADSL, FASTKD4, CAT, MYL1, GAPDH, NUCLEOLIN, COBL, MPC2, PGAM2, ANXA6, HSPB1, TMEM109, DYSF, ADK, MAP4, HSPB3, HSD17B4, NDUFS2, UQCRC2, ACO2, GSR, SSR1, IVD, EPHX2, ABCB8, RAB8B, PRKACA, NDUFAB1, KRT16, COX7A1, ARL8B, TPP2, KRT10, CMBL, MYBPH, CAVIN4, COQ6, PURA, PBXIP1, FUNDC2, PSMC3, HINT1, SMYD2, H1-4, SMOX, KCTD12, RPL13, MAP2K6, ANXA2, NDUFB10, MYH9, LDHD, MYH4, PRKAA1, ARF5, ASPH, CLTC, PDHB, ALDH1A1, MYOT, SCP2, RPS6, CDC37, MT-CO2, YBX2, JSRP1, GSTM5, ASPA, ANKRD2, PACSIN3, SUCLG2, RAB3GAP2, NES, NUDT7, ASAP2, NR1I3, SOD2, COL12A1, MT-ND5, NDUFA9, AHNAK2, NDUFB9, COQ9, STBD1, RPL4, TUBB6, YWHAG, DUSP29, ATP1A1, NDUFA10, PTPN3, OGA, ARL1, ITSN1, SPTA1, GLO1, OBSL1, ITGA11, PMM2, SPR, TMEM65, RPL7, CLYBL, AS3MT, RPS25, EHD3, NDUFS6, XIRP1, PDLIM3, PDAP1, RPL28, DDX39B, SERPINH1, CKAP5, ALPL, SDHB, OXSR1, NLRX1, KRT6A, DHRS4, ABHD12, RAD23A, SRL, RPL35A, RPL8, GSTO1, NRDC, ACOX1, NDUFV2, ADRM1, KRT2, RPLP2, ALAD, MVP, MB, NDUFC2, PZP, DHDH, PRDX6, TSG101, PTER, NDUFB8, CAPN3, NDUFS4, TNNC1, DRG2, SELENBP1, RPL6, KRT1, SLC25A11, ATP2A2, NQO2, TCEAL5, COPA, EIF5B, PYGM, MPZ, CHCHD3, NDUFA8, MT-ND1, UQCRQ, RAB5B, CRKL, KRT5, CARNS1, THBS4, NPM1, AKR1B10, NDUFS3, EFR3B, PPP3CB, RPL14, TRIM72, CAPG, LETM1, HIBCH, HSPB7, SLC27A1, MACROD1, PPP2R5C, COXFA4, PARP3, LGALS1, GSTM1, CASQ2, ATP5PF, ARCN1, PLIN3, RPS4X, FXYD1, CRYAB, TUBA4A, CYC1, TPPP3, ST13, TPM4, NOL3, TMEM43, MYOC, AHNAK, COX5B, WIPI1, UQCRC1, NIPSNAP2, ART1, MAOB, HDHD5, CFL2, PRDX3, NDUFB11, CSRP3, ITGB4, RPL31, ACAD9, OGDH, PRXL2A, CORO6, MAPRE3, ALDH5A1, MYH1, FAM162A, NDUFB3, RPL3L, TFRC, DDT, ABHD11, COX6B1, EEF1B2, TNNT1, MYH2, BDH1, MAOA, UBE2L3, NDUFS1, NDUFV3, UBAC1, SAR1B, PSMA1, RPL22, COX7C, NDUFA6, PPP1R7, UBR4, EEF1A1, SERBP1, PPM1B, ATP1B1, TRDN, ATP5PD, TBCB, OBSCN, PA2G4, UQCR10, KCNMA1, ADPGK, PRRC1, FARSA, ARPC1B, MYL11, NME1, RPL27A, ATP5MF, LUM, KLHL40, OGFOD1, ATP5F1C, PPIA, TXNRD1, PRDX5, MT-ND4, FAHD2A, VIM, NDUFA13, ASPN, ATP5F1A, EEF1D, RBBP9, ANXA4, PVALB, SYNGR2

Column: 42003_2019_405_MOESM7_ESM.xlsx-Annotation-Input_ID; 42003_2019_405_MOESM4_ESM.xlsx-Sol_proteins-Unnamed_3; 42003_2019_405_MOESM4_ESM.xlsx-Comparison_TASol-Sol; 42003_2019_405_MOESM4_ESM.xlsx-volcano_plot_Sol_WT-dKO-significantly_changed_proteins; 42003_2019_405_MOESM4_ESM.xlsx-Enrichment_analysis_Sol-Unnamed_1; and 1 more
Caption: the mitochondria may go well beyond electron transport chain proteins (Fig. 6c, Supplementary Fig. **4e, f**)  Supplementary Data 4
Genes (166): RPS18, NME2, CKAP5, SELENBP1, CALM1, KCNMA1, GSTO1, YBX2, SSR1, RAB1B, KRT1, CLYBL, ALPL, RPL6, RBBP9, NDUFC2, HDHD5, FAHD2A, YWHAG, TPM2, NDUFV3, RPS4X, GBE1, ACYP2, DHRS1, NDUFA8, NDUFV2, LGALS1, LUM, DHDH, PRDX3, CA3, COQ8A, RPS25, IVD, SDHB, HSPB1, PRDX6, COQ7, ST13, TMX2, OGN, RPL28, MYH11, MYOT, ITGA11, PSMA1, GSTM1, ALAD, MYLK2, TSG101, PVALB, ASPN, NDUFB9, FXYD1, CAT, SCP2, RAB8B, RPL7, NRDC, AS3MT, PRRC1, ATP2A2, ADPGK, RANBP1, SPTA1, CASQ2, PLIN1, DDX39B, KRT6A, PRELP, ANKRD2, EEF1B2, NR1I3, PSMC3, CRKL, TPPP3, KRT5, RPL35A, EFL1, AKR1B10, GSTM5, NUDT7, SRSF5, MYH4, NDUFB11, EPHX2, MVP, KRT10, ANXA5, PTER, MYH2, RAD23A, VIM, SSPN, SRL, PMM2, FAM162A, LETM1, NDUFB10, SAR1A, EFR3B, SERBP1, COX7A2, COPS2, OBSCN, TNNC2, SPR, MYH1, DNAJC5, HNRNPF, ANXA3, UBE2L3, GLO1, RPL8, TXNRD1, RPL4, COQ6, KRT2, ABAT, ANXA2, COQ9, EEF1D, NOL3, SMTNL2, TPM4, CRYAB, PDS5B, NDUFA13, GSR, HSD17B4, ABHD11, SYNGR2, SEPTIN11, MYBPC2, NQO1, ASAP2, PPP2R5C, ACOX1, SMYD2, CHCHD3, ABHD12, MYH9, MYL11, COL12A1, COXFA4, EHD3, RPL15, TCEAL5, CDC37, CAPN3, TCAP, PRKACA, TNNC1, RAB5B, MAP2K6, NES, KRT16, ARF5, STBD1, ARL8B, PBXIP1, TNNT1, ADSL, PHYH, UBR4

Column: 42003_2019_405_MOESM7_ESM.xlsx-Annotation-Gene_Symbol
Caption: the mitochondria may go well beyond electron transport chain proteins (Fig. 6c, Supplementary Fig. **4e, f**)  Supplementary Data 4
Genes (178): SDHB, TCAP, MYBPC2, RPL15, ST13, RPL7, GBE1, MYH2, NDUFB10, TNNC1, RAB5B, OBSCN, PRRC1, SPTA1, TPM2, EPHX2, TPPP3, CYC1, RPS18, PRELP, PVALB, ANXA3, COQ9, PMM2, PRDX6, ACYP2, RPL35A, MVP, SYNGR2, GLO1, UBR4, ITGA11, KRT2, KRT10, ARL8B, ABAT, ABHD12, HNRNPF, HDHD5, LGALS1, C4B, CKAP5, PRDX3, TXNRD1, KRT6A, STBD1, RPL8, IVD, FAHD2A, ALPL, ABHD11, SCP2, EHD3, PDS5B, PHYH, SERPINB1, EEF1D, COX7A1, CLYBL, KRT16, RPS25, PLIN1, EFR3B, VIM, NQO1, COL12A1, COXFA4, CALM1, GSTO1, ATP2A2, NDUFA13, EEF1B2, ACAA1, SERBP1, NRDC, RAB1B, NES, ARF5, CAPN3, ADPGK, MAP2K6, NHERF2, FXYD1, MYOT, RBBP9, CES1, UQCRH, SRSF5, SRL, NDUFV3, SERPINA1, DNAJC5, PRKACA, COQ7, ANXA2, COQ6, ANKRD2, ANXA5, GSTM5, CDC37, PTER, KCNMA1, MYH9, PSMA1, OGN, AS3MT, UBE2L3, RAD23A, RPL28, SSR1, NDUFB9, EIF3J, RANBP1, RPL4, NR1I3, TSG101, NDUFA8, DHRS1, RPS4X, TNNT1, LUM, ASAP2, TPM4, ACOX1, MYL11, MYH11, RPL6, GSTM1, YBX2, KRT1, PSMC3, ASPN, KRT5, RAB8B, SSPN, SELENBP1, DDX39B, SMYD2, RPS23, ADSL, NDUFC2, PPP2R5C, HSPB1, COPS2, TNNC2, PBXIP1, CA3, TCEAL5, FAM162A, CRYAB, TMX2, YWHAG, SAR1A, AKR1B10, NDUFV2, CRKL, GSR, ALAD, SEPTIN11, NME2, LETM1, NDUFB11, COX7A2, SMTNL2, MYH1, NOL3, EFL1, MYLK2, CASQ2, CAT, CHCHD3, SERPINB6, MYH4, NUDT7, HSD17B4, SPR, COQ8A, DHDH

Column: 42003_2019_405_MOESM4_ESM.xlsx-TA_proteins-Unnamed_3; 42003_2019_405_MOESM4_ESM.xlsx-Comparison_TASol-TA; 42003_2019_405_MOESM8_ESM.xlsx-proteome_vs_interactome-Unnamed_3
Caption: myofilament structure using sarcomeric α-actinin 2 indicated normal sarcomerogenesis (Fig. 1b, c, Supplementary Fig. **1d, h**)  Supplementary Data 1
Genes (239): MAOB, THBS4, TPP2, JSRP1, PPM1B, PRDX5, ABHD11, ARL1, ERGIC1, PTPN3, MT-CO2, H1-4, ACAD9, PRDX3, PLIN3, ITGB4, YWHAG, WIPI1, LETM1, ATP5PD, SMYD2, RPL31, TUBA8, RPL3L, MYL1, TRIM72, NUCLEOLIN, CRYAB, UQCRC1, ANKRD2, CFL2, TMEM109, COX7C, HSPB1, NT5C1A, NME2, STBD1, ATP5F1C, ACTN3, PRDX6, PYGM, ADK, SAR1B, CLTC, OGDH, NDUFB9, CARNS1, NDUFS6, NDUFV2, LGALS1, TUBB6, DIAPH1, SQSTM1, OBSCN, AHNAK, SERPINH1, FMOD, ADRM1, NDUFA13, FTH1, LRPAP1, ATP5MF, NDUFS4, HIBCH, SMOX, TBCB, ESYT2, MAP2K6, HINT1, RPL4, PDLIM3, PURA, PPP3CB, FUNDC2, RPL13, NDUFS3, FASTKD4, MYH11, OGA, NDUFA5, TFRC, SLC27A1, NDUFB10, FSD2, MTDH, ADSL, MPC2, CAPG, ALDH1A1, ACTN2, TRDN, SUCLG2, AHNAK2, CLYBL, CHCHD3, RPL35A, ATP1A1, NDUFC2, FAHD2A, FLNC, AKT2, MT-ND5, COPA, DYSF, CORO6, ITSN1, PRXL2A, KCTD12, ANXA4, ABCB8, MB, MPZ, APOO, TMEM43, PADI2, NDUFB8, NDUFS2, SERBP1, NPM1, CAV3, NDUFAB1, NME1, NDUFB11, BDH1, CA3, PDAP1, NDUFA6, NDUFA9, PTER, RPLP2, RPL18, FARSA, OGFOD1, NIPSNAP2, RPL6, GAPDH, DHRS4, NDUFA2, CAT, DDX3Y, PVALB, ARPC1A, MYH2, ART1, MYOC, PPIA, PARP3, EIF5B, ANXA6, UBAC1, MACROD1, ATP1B1, RPL27, DLST, CAST, NDUFA8, MAPRE3, CASQ2, MYOT, ACO2, ARPC1B, GSTM1, HSPB7, MYBPH, NQO2, OXSR1, NDUFS1, CSRP3, KGD4, NDUFV1, GBE1, ASPH, ALDH5A1, NLRX1, NDUFS8, PGAM2, TNNI2, ARCN1, OBSL1, HSD17B4, ASPA, PBXIP1, SLC25A11, RPL14, NOL3, ECI1, COBL, ATP5MG, CMBL, H1-0, PPP1R7, IVD, PPP5C, FABP3, PACSIN3, DRG2, HSPB3, YBX2, EEF1A1, SOD2, ATP5PF, LMNA, COXFA4, SPR, RPLP0, MAOA, ATP5F1A, KLHL40, RPL22, AKR1B10, GSTM5, CAMK2D, DDT, APOBEC2, RAB3GAP2, TNNC2, NES, NDUFB3, SEC31A, VIM, RPL8, CALM1, DUSP29, CDH13, EEF1B2, MT-ND1, PA2G4, SLC37A4, UBE2L3, NDUFA10, MT-ND4, LDHD, PDHB, CAVIN4, RPS6, PZP, XIRP1, SELENBP1, MAP4

Column: 42003_2019_405_MOESM4_ESM.xlsx-Comparison_TASol-exclusively_up_in_TA
Caption: myofilament structure using sarcomeric α-actinin 2 indicated normal sarcomerogenesis (Fig. 1b, c, Supplementary Fig. **1d, h**)  Supplementary Data 1
Genes (100): PACSIN3, CDH13, LDHD, SQSTM1, DDX3Y, DUSP29, ANXA4, FSD2, NUCLEOLIN, PDAP1, ITGB4, CMBL, ANXA6, FARSA, THBS4, TRDN, PPM1B, PURA, TUBB6, DDT, DYSF, H1-0, CAVIN4, COBL, TBCB, CLTC, PA2G4, H1-4, JSRP1, EEF1A1, PADI2, ARL1, CARNS1, LMNA, KCTD12, AKT2, RPL31, NPM1, TUBA4A, MTDH, DRG2, PRKAA1, RPS6, PZP, RAB3GAP2, RPL13, CFL2, WIPI1, KLHL40, HSPB7, OGA, ASPH, ESYT2, RPL27A, FABP3, SERPINH1, MAPRE3, RPL18, ADK, FLNC, CAPG, TRIM72, MYBPH, ADRM1, CSRP3, ITSN1, COPA, OXSR1, MAP4, PARP3, RPL14, AHNAK, DIAPH1, SEC31A, ART1, TUBA8, RPLP0, HSPB3, AHNAK2, EIF5B, TFRC, ARPC1A, PLIN3, TPP2, CAV3, CAMK2D, TMEM43, ERGIC1, NQO2, RPLP2, OGFOD1, PPP5C, ARPC1B, ARCN1, FMOD, PDLIM3, XIRP1, CAST, RPL22, RPL3L

Column: 42003_2019_405_MOESM4_ESM.xlsx-Comparison_TASol-exclusively_down_in_TA
Caption: myofilament structure using sarcomeric α-actinin 2 indicated normal sarcomerogenesis (Fig. 1b, c, Supplementary Fig. **1d, h**)  Supplementary Data 1
Genes (96): ATP1B1, ACTN3, FUNDC2, PPP1R7, ATP5PD, UQCRC2, PPIA, ACO2, HINT1, PRXL2A, ALDH5A1, ECI1, NDUFAB1, KGD4, HIBCH, SAR1B, ATP5F1C, NT5C1A, NDUFV1, NDUFS2, FASTKD4, COX7A1, TMEM65, PTPN3, ACAD9, NDUFA2, SMOX, NDUFS3, DHRS4, UQCRQ, NDUFA10, UBAC1, SLC37A4, OGDH, SLC27A1, CORO6, MT-ND1, MT-CO2, ATP5F1A, PGAM2, NDUFB3, MB, OBSL1, PPP3CB, NDUFS8, NDUFA6, PYGM, TMEM109, DLST, CYC1, ALDH1A1, MT-ND4, APOO, ABCB8, NLRX1, LRPAP1, ATP5MF, APOBEC2, NDUFA9, ACTN2, NDUFS6, MACROD1, MYOC, BDH1, NDUFA5, UQCRB, PDHB, MPZ, NDUFB8, NDUFS4, FTH1, MYL1, PRDX5, TNNI2, MAOB, ATP5MG, NIPSNAP2, SUCLG2, UQCR10, COX5A, ATP1A1, COX7C, COX5B, MT-ND5, COX6B1, SLC25A11, ATP5PF, NDUFS1, NME1, ASPA, GAPDH, MAOA, ATP5ME, SOD2, UQCRC1, MPC2

Column: 42003_2019_405_MOESM4_ESM.xlsx-Comparison_TASol-exclusively_up_in_Sol
Caption: myofilament structure using sarcomeric α-actinin 2 indicated normal sarcomerogenesis (Fig. 1b, c, Supplementary Fig. **1d, h**)  Supplementary Data 1
Genes (41): DNAJC5, SCP2, CRKL, ARL8B, EPHX2, FXYD1, RPL28, SSR1, NQO1, PRRC1, TCEAL5, KRT16, KRT1, SYNGR2, MYBPC2, ACOX1, NUDT7, UBR4, KRT5, TMX2, NR1I3, CKAP5, RPL15, ALAD, TPPP3, HDHD5, KCNMA1, ABHD12, GSTO1, EFR3B, MYH1, RPS4X, ASAP2, MYH9, NRDC, TXNRD1, PRKACA, EFL1, SRSF5, NDUFV3, MVP

Column: 42003_2019_405_MOESM4_ESM.xlsx-Comparison_TASol-exclusively_down_in_Sol
Caption: myofilament structure using sarcomeric α-actinin 2 indicated normal sarcomerogenesis (Fig. 1b, c, Supplementary Fig. **1d, h**)  Supplementary Data 1
Genes (70): CDC37, COX7A2, PHYH, GSR, RAD23A, RBBP9, PSMC3, SSPN, COQ8A, ANXA5, CA3, MYL11, FAM162A, TSG101, TPM2, TCAP, ADPGK, COQ6, GLO1, PLIN1, COQ7, PRELP, SEPTIN11, MYH4, KRT6A, PMM2, LUM, SPTA1, EHD3, COQ9, SAR1A, ASPN, DDX39B, RAB1B, RAB5B, DHDH, RPS18, ARF5, ANXA3, OGN, SRL, SMTNL2, ALPL, RANBP1, PSMA1, EEF1D, TPM4, TNNT1, CAPN3, DHRS1, ABAT, ANXA2, COPS2, KRT10, ST13, TNNC1, RPS25, SDHB, PDS5B, KRT2, RPL7, RAB8B, ACYP2, HNRNPF, ITGA11, ATP2A2, AS3MT, COL12A1, MYLK2, PPP2R5C

Column: 42003_2019_405_MOESM4_ESM.xlsx-Comparison_TASol-downregulated_in_Sol_TA
Caption: myofilament structure using sarcomeric α-actinin 2 indicated normal sarcomerogenesis (Fig. 1b, c, Supplementary Fig. **1d, h**)  Supplementary Data 1
Genes (33): CLYBL, PTER, TNNC2, AKR1B10, NDUFB9, OBSCN, EEF1B2, CALM1, GSTM1, YWHAG, FAHD2A, NOL3, LGALS1, MYH2, NDUFB10, GSTM5, COXFA4, NDUFC2, PRDX3, ADSL, LETM1, NDUFV2, SMYD2, NDUFA8, CHCHD3, NDUFB11, MAP2K6, UBE2L3, PRDX6, SPR, NDUFA13, SELENBP1, ABHD11

Column: 42003_2019_405_MOESM4_ESM.xlsx-Comparison_TASol-upregulated_in_Sol_TA
Caption: myofilament structure using sarcomeric α-actinin 2 indicated normal sarcomerogenesis (Fig. 1b, c, Supplementary Fig. **1d, h**)  Supplementary Data 1
Genes (15): HSD17B4, MYOT, RPL4, YBX2, RPL6, GBE1, IVD, MYH11, CASQ2, RPL35A, RPL8, HSPB1, PBXIP1, CAT, STBD1

Column: 42003_2019_405_MOESM4_ESM.xlsx-Comparison_TASol-upregulated_in_TA_and_downregulated_in_Sol
Caption: myofilament structure using sarcomeric α-actinin 2 indicated normal sarcomerogenesis (Fig. 1b, c, Supplementary Fig. **1d, h**)  Supplementary Data 1
Genes (7): CRYAB, VIM, ANKRD2, NES, PVALB, NME2, SERBP1

Column: 42003_2019_405_MOESM4_ESM.xlsx-volcano_plot_TA_WT-dKO-significantly_changed_proteins; 42003_2019_405_MOESM4_ESM.xlsx-Enrichment_analysis_TA-Unnamed_0; 42003_2019_405_MOESM6_ESM.xlsx-Annotation-Input_ID
Caption: myofilament structure using sarcomeric α-actinin 2 indicated normal sarcomerogenesis (Fig. 1b, c, Supplementary Fig. **1d, h**)  Supplementary Data 1
Genes (239): FASTKD4, FSD2, MYH2, PDLIM3, NDUFA2, ABHD11, CHCHD3, EEF1A1, PZP, NDUFA8, UBE2L3, ACTN3, CORO6, PARP3, CAVIN4, COX7C, COXFA4, KGD4, ARPC1B, ADK, CAST, MYOT, SMOX, NME1, DYSF, ANKRD2, MACROD1, MAOB, NDUFB8, PRDX3, SLC37A4, DDX3Y, ARCN1, GSTM1, SELENBP1, UQCRC1, KCTD12, RPLP2, NDUFA10, NDUFA6, OGA, ASPA, OGDH, NOL3, APOO, TMEM43, NLRX1, STBD1, NDUFA13, MB, LGALS1, APOBEC2, CLTC, TRDN, RPS6, LRPAP1, NDUFB11, BDH1, NDUFB10, AKT2, ASPH, EIF5B, RPL14, CALM1, CAT, NT5C1A, ATP5F1C, ALDH1A1, ATP5MG, DDT, GBE1, SERBP1, ATP5MF, RAB3GAP2, CFL2, CRYAB, UBAC1, MYBPH, NDUFS8, ATP1B1, PBXIP1, FAHD2A, SLC27A1, WIPI1, ANXA6, FABP3, GAPDH, MPC2, ACO2, TFRC, NUCLEOLIN, ESYT2, NDUFB9, PYGM, TUBB6, HSD17B4, NDUFV1, TMEM109, ARL1, CA3, CDH13, ADSL, AHNAK2, RPL35A, PTPN3, NDUFS3, MAP2K6, NES, NDUFS2, DUSP29, DHRS4, TPP2, MAPRE3, OBSL1, H1-0, HINT1, FTH1, RPL22, PRDX5, ACTN2, ITGB4, NDUFS4, ADRM1, DRG2, EEF1B2, MYOC, AKR1B10, SLC25A11, XIRP1, NDUFAB1, TNNI2, PPIA, ITSN1, SMYD2, MT-ND1, CLYBL, SEC31A, ARPC1A, MYH11, YWHAG, ATP5PF, MT-ND5, PPM1B, HSPB3, RPL8, AHNAK, PTER, VIM, NIPSNAP2, CAV3, MT-ND4, IVD, SUCLG2, RPLP0, ATP5F1A, SAR1B, PA2G4, ACAD9, NPM1, PURA, PLIN3, ECI1, SPR, ALDH5A1, SOD2, LDHD, CSRP3, NDUFS1, FARSA, RPL13, PRDX6, GSTM5, OBSCN, CAPG, ART1, PGAM2, NDUFA5, PADI2, PRXL2A, CASQ2, DLST, PACSIN3, FLNC, SQSTM1, JSRP1, HSPB1, FMOD, RPL31, COPA, DIAPH1, PVALB, RPL6, H1-4, FUNDC2, NDUFA9, CMBL, ERGIC1, NDUFC2, RPL4, PPP3CB, HSPB7, OGFOD1, MTDH, ATP1A1, ANXA4, NDUFS6, SERPINH1, PDHB, RPL18, PPP1R7, NDUFB3, LMNA, HIBCH, MAP4, ATP5PD, PPP5C, RPL3L, MAOA, CAMK2D, NME2, THBS4, NQO2, YBX2, TNNC2, COBL, MPZ, RPL27A, NDUFV2, OXSR1, LETM1, TBCB, KLHL40, CARNS1, MYL1, TUBA8, ABCB8, MT-CO2, PDAP1, TRIM72

Column: 42003_2019_405_MOESM4_ESM.xlsx-volcano_plot_TA_WT-dKO-TA_upregulated
Caption: myofilament structure using sarcomeric α-actinin 2 indicated normal sarcomerogenesis (Fig. 1b, c, Supplementary Fig. **1d, h**)  Supplementary Data 1
Genes (121): OGA, CARNS1, HSD17B4, PBXIP1, CAT, ERGIC1, FMOD, RPL35A, NME2, DYSF, CAV3, TBCB, DRG2, IVD, CAPG, CFL2, ANXA6, CA3, RPL8, PA2G4, ARPC1A, VIM, CMBL, CAVIN4, ITGB4, KLHL40, TRIM72, PZP, COPA, RPL18, TPP2, ESYT2, ARCN1, ART1, RPLP0, CRYAB, PACSIN3, RPL13, RPL22, HSPB1, RPS6, PVALB, CAMK2D, CDH13, NQO2, NUCLEOLIN, XIRP1, NES, KCTD12, ANKRD2, PDLIM3, H1-0, MAP4, H1-4, CLTC, ADRM1, PDAP1, TMEM43, ANXA4, SERBP1, PURA, MYOT, GBE1, SQSTM1, TFRC, MAPRE3, MYBPH, OGFOD1, ARL1, PPM1B, PADI2, MYH11, SEC31A, AKT2, AHNAK, ADK, DDT, ARPC1B, STBD1, OXSR1, ITSN1, FSD2, RPL14, MTDH, FARSA, PLIN3, TUBB6, COBL, THBS4, CAST, FLNC, RPL31, PARP3, DDX3Y, FABP3, TRDN, RAB3GAP2, PPP5C, TUBA8, NPM1, RPLP2, HSPB3, LDHD, LMNA, RPL4, EEF1A1, JSRP1, ASPH, AHNAK2, YBX2, CASQ2, CSRP3, RPL6, RPL3L, EIF5B, RPL27A, DUSP29, SERPINH1, HSPB7, DIAPH1, WIPI1

Column: 42003_2019_405_MOESM4_ESM.xlsx-volcano_plot_TA_WT-dKO-TA_downregulated
Caption: myofilament structure using sarcomeric α-actinin 2 indicated normal sarcomerogenesis (Fig. 1b, c, Supplementary Fig. **1d, h**)  Supplementary Data 1
Genes (118): SLC25A11, NDUFV1, TNNC2, MT-ND4, CALM1, ADSL, HINT1, AKR1B10, PRDX3, NDUFV2, FUNDC2, CORO6, GSTM1, OGDH, NDUFB11, ACTN2, SELENBP1, MPC2, DLST, ATP5F1C, OBSCN, MT-ND1, ACO2, EEF1B2, PPP3CB, MACROD1, YWHAG, NDUFS4, FTH1, NDUFAB1, LGALS1, SLC27A1, ATP1B1, LRPAP1, PTPN3, APOO, NDUFS8, MAP2K6, MYOC, NME1, PPIA, MT-ND5, OBSL1, PTER, MPZ, SUCLG2, NIPSNAP2, GAPDH, NDUFA8, TMEM109, SPR, GSTM5, DHRS4, HIBCH, ATP5PD, MYL1, NDUFA10, NDUFB8, UBE2L3, PDHB, COXFA4, FASTKD4, SOD2, TNNI2, NDUFS3, APOBEC2, ALDH1A1, SLC37A4, MAOB, SMOX, LETM1, NT5C1A, NDUFA5, PYGM, BDH1, SMYD2, ATP5PF, PRDX5, NDUFS1, UQCRC1, NDUFC2, NDUFA2, UBAC1, ATP1A1, NDUFA9, ACAD9, NDUFS6, ASPA, PRXL2A, CLYBL, SAR1B, ATP5F1A, NOL3, ALDH5A1, FAHD2A, CHCHD3, NDUFB3, KGD4, MB, PPP1R7, ATP5MG, ACTN3, COX7C, MYH2, PRDX6, MT-CO2, NDUFB9, ATP5MF, MAOA, ABCB8, NLRX1, NDUFA6, PGAM2, NDUFS2, ECI1, NDUFB10, NDUFA13, ABHD11

Column: 42003_2019_405_MOESM4_ESM.xlsx-volcano_plot_Sol_WT-dKO-all_proteins
Caption: myofilament structure using sarcomeric α-actinin 2 indicated normal sarcomerogenesis (Fig. 1b, c, Supplementary Fig. **1d, h**)  Supplementary Data 1
Genes (1487): LMOD2, MYLK2, ALDH2, VPS35, UBE2R2, MCU, ETFA, CA3, NDUFV2, MAP2K4, TMEM43, ALDH5A1, EZR, ANXA11, SNX1, FAU, H2AZ1, ACAD9, OLA1, MAP2K1, TSFM, CLIP1, SMPX, DECR1, PRDX4, RAB8A, FTH1, SMARCA2, GSR, ATP5PD, ENPEP, AP1B1, DPYSL2, SDHC, CCT3, PSMD9, NFS1, MYL3, MYO18A, DLD, TJP1, CAT, ACTB, RPS8, VDAC1, SDHB, HSP90AB1, KLC2, GRHPR, CCT8, IDE, LRPPRC, PECR, SEPTIN11, PCBP1, COQ8A, RASIP1, SCP2, RAB3GAP2, TCAP, TUBB6, UGP2, ECH1, MCCC1, RBM24, COBL, NLN, TMEM33, ANXA2, ABCF3, SLC41A3, CCT6A, NAP1L1, RPS28, EIF3A, HNRNPU, MYOM2, FDPS, U2SURP, TMEM161A, NADK2, TRIP10, ADPGK, OBSCN, GPT, UQCC1, RRAS, HNRNPAB, ADSL, VAT1, BSG, CNDP2, NDRG2, CDV3, ANXA3, PDIA3, HTATIP2, ACYP2, GOT1, QRSL1, HIP1, GSK3A, SORD, ANKRD2, TARS1, PCBP4, TUBB3, IPO5, TPD52L1, CMBL, PACS1, DMAC1, MTARC2, RAP2A, STEAP4, SMPD2, NXN, RAD23B, MRPL37, HMGB3, RAD23A, NAP1L4, SYNGR2, CA2, DHX9, MB, APEH, TMED4, GCDH, TPR, SEPTIN7, EIF4G3, ENO3, CYGB, CHCHD3, AGPAT3, SLC16A1, NDUFS1, SELENBP1, SBK2, DDAH1, RAP1A, NDUFA11, MYOM3, ACOT6, NDUFS3, SLC43A3, DES, PRMT1, ITGA11, TPM2, JPH1, MYH1, PANK1, SPTBN1, UBA5, NEK9, UAP1L1, GANAB, CAPZB, CACNA2D1, PIK3CA, ADSS1, DDX39B, MYL12A, RCN1, SGCB, ATP5F1C, PSMD5, SMYD2, ITGB1, VPS29, VIM, PPP6R3, STAC3, LAMA2, LONP1, URGCP, HNRNPM, HDHD5, FXYD1, PSMD4, HADHA, PHKA1, NDUFV3, CRAT, DNAJA4, GSTM1, FABP3, IBA57, HNMT, NEDD8, CYCS, FMO1, RPL4, HYOU1, CSE1L, FYCO1, HINT1, DLST, EEF1A1, AIFM1, ALDOB, COL3A1, ECI1, ETF1, TMX1, TPM4, NFIB, TLN2, ABCF1, TNNT3, ATP5F1D, IPO4, ISCA2, NEFM, SLIT2, COL5A2, RPS19, CAVIN4, BDH1, FKBP3, WIPI1, RANBP3, EPHX1, GC, GALNS, ETFB, PGAM5, ETHE1, TMED9, SLC4A1, LAMB1, PPP2R5C, MOSPD2, MCAT, KRT16, SERPINC1, CAMK2G, VCP, CDC5L, PREP, RAB35, RAB10, SPR, SOD2, PPP1R3A, RPS6KA3, RAB5C, SF3B2, CPPED1, CUL3, PHKB, ACAP2, NME1, FARSB, TUFM, NT5C2, ARF5, USO1, RRAS2, PYCR2, AIMP1, DHDH, HSPB3, DNPEP, USP5, FILIP1, MTHFD1L, GMPS, BAG6, MYOM1, GOLGB1, PDK2, RDX, PREB, HNRNPK, CBR4, LETM1, DARS1, NID1, PGD, EHD2, SLC25A12, PCLO, PITRM1, RAB1B, NEFH, SYNJ2BP, ART1, SLC25A3, LMNB1, H1-2, PMPCB, ROCK2, SLC20A2, INPPL1, NDUFV1, MLEC, NAXD, NDUFB11, PSMB6, UBE2N, DDX5, RANBP1, ADK, TJP2, CALR, THNSL2, NDRG1, ANXA6, ACADL, PFN1, ARHGEF10L, CLPX, EPM2A, SLC9A9, LAMC1, LAMP1, MGST1, DHRS4, BUB3, ACYP1, PROB1, EPRS1, SNCG, ANK1, SACM1L, MRPS22, ACTN2, MYH15, PSMB1, MTHFD1, PFKM, VWA8, SIK3, SUCLG1, PDIA4, KRT15, PPP5C, FBN1, CD36, ANP32A, PPM1B, EPS15L1, EEF1D, RPS12, GNAI2, FASN, FGB, AHCY, MIA3, HSPA4, DCTN2, PYGB, CLCC1, PSMC6, ANXA1, TAPT1, DUSP29, CSDE1, SBF1, CAST, CLIC4, TTC7B, ACTR3B, RELA, MAPK12, STIP1, PDLIM5, USP9X, PCBP2, MTFR1L, PDHB, BGN, GYS1, PSMA1, NME2, SGCG, TPPP3, MAP2K6, RPS14, ACTA1, HIBADH, DIAPH1, NMT1, NAALAD2, DDT, PZP, MVP, ILKAP, UBA1, BLMH, PARP9, CUL5, SEPTIN9, ANXA7, TXNRD1, GDI1, MAPT, CAND1, OGFR, DMD, SNX2, NRDC, PCCB, ADD1, PSMD1, GSTO1, SMTNL2, MLYCD, MGST3, PVALB, DNAJC5, VAPB, UQCRC1, PDCL3, TPT1, ARPC5L, PTCD3, TALDO1, ACO1, ATP1A2, ACADVL, SYPL2, HSPB1, CACNA1F, DST, ATP5PO, XPO4, SLC25A11, TMX2, SRSF1, PRKAA2, ALAD, ITPA, SMYD1, ESD, PPIA, PSMC5, NARS1, ITGA6, MAP4, EPB41L3, LMCD1, ABCF2, COL6A1, ECI2, SERPINF1, ADCK1, RABEP1, GMPR, TUBB4B, ELOB, CACNB1, AMDHD2, MYLK4, TLN1, TOR1AIP2, IDH3A, TARS2, ACTL6A, FLOT1, TCP1, TARDBP, MGLL, PPA2, ACTR1A, CFB, PGAM1, IPO7, PTGR2, GLS, CAPZA1, NUP93, PPA1, PCNP, ACSL6, TMEM201, FGA, PYCR3, ACTC1, XIRP1, MTDH, TRIM72, NDUFA13, ARCN1, MYPN, UFD1, EIF2B4, MMUT, AHSA1, CMYA5, FAM162A, HADH, PPP2R2A, GUF1, NDUFS2, RPL19, DRG1, CAP2, PCCA, MSRB3, SMG1, VAPA, KTN1, MAN2C1, CLUH, NDUFAF7, MPST, NUMA1, AK3, GDI2, PRXL2B, MIMS1, PERM1, AS3MT, AQP1, SET, PLOD3, FECH, BLVRA, CPNE3, EIF3L, PDP1, EHD3, TMED10, HNRNPA3, YBX1, PADI2, YTHDF2, SOD1, RPL15, HNRNPH1, PBXIP1, NEDD4, FERMT2, RPS27A, ECSIT, PDK4, PHB2, PPP4R2, MDH1, GAPDH, PSMC3, AIFM2, RAB5A, RAB11B, DDX19B, MYO6, PA2G4, KIF5B, LMAN1, PPP1CA, HADHB, ABHD12, HRC, ZYX, HNRNPA2B1, PRSS3, COPS5, PRKAR2A, VPS4B, PKM, COL6A3, RPS2, RAC1, PALLD, PMM2, MYBPC2, ALB, EEF1G, IVD, APOOL, ESYT1, CAPNS1, MYH13, SUN2, MT-CO1, ALS2, G3BP2, MYH4, GNA13, PRDX5, TRIM47, PHLDB1, ALDH4A1, ADPRS, GMPPB, AKR1B10, PRKACA, GLOD4, ALDOA, CARM1, DFFA, YWHAG, NAA25, ATP5F1B, NUDT2, ALDH9A1, CYB5B, EPN2, ALKBH3, APEX1, ADPRHL1, RPL8, UBE2V1, PDHX, RB1CC1, MRPS9, RPS18, ABCC9, ATAD3A, FMOD, NMNAT3, GPD1L, EHD1, GATB, BCAT2, CALU, CAMK2A, EIF3C, AKAP12, KARS1, UTY, COXFA4, YBX2, COL1A1, NIT2, SNTB1, NPEPPS, ACACB, HPX, FUNDC2, TIPRL, SEPTIN8, TOMM22, EIF4H, PPP2R5A, NANS, SLC12A4, EHBP1L1, VDAC2, PGM2, GBE1, PSMA6, TPI1, COX7A2, KIF1C, PRKAR1A, SYNCRIP, ATP1A3, HDLBP, ORAI1, EMC7, GLO1, TSG101, PSMA7, MPC2, HNRNPC, CEPT1, PDXK, RAP1B, ARIH2, COASY, KLC4, GNAO1, COPS6, HIBCH, KRT78, PCMT1, PFN2, ACBD3, MFN1, CAPG, LBR, PPCS, GDPD1, OGDH, JSRP1, ACAT1, ABHD11, DNM3, KRT1, YARS1, POR, STBD1, GOT2, DHRS11, MRPS31, UBE2L3, COL6A2, MT-ND3, ARL8B, CDC34, KPNA4, APMAP, PLIN4, HOMER1, TXNRD2, GCAT, SEC16A, LPL, NDUFAB1, PRMT3, HSD17B10, COL18A1, HNRNPH2, KYAT3, REEP1, RPS20, NOL3, LNPEP, COPG1, PUM1, ORM1, HAGH, ERLIN2, CDC37, RAB2A, GSTZ1, COPS2, FAHD2A, TRABD, SLC25A4, EMD, NUDT13, MT-ND5, IMMT, UBE2K, SRP72, TOLLIP, MMAB, PTMA, TUBB2A, PANK4, CLIC1, PCYT1A, ACSF2, NDUFS7, NCEH1, SUPV3L1, PTPN1, HSPB2, DHRS7C, SLC25A46, ACACA, NRAP, GBA1, SDR39U1, NUDT6, PPP2R5E, GPHN, EIF2S2, ART3, PSMD13, DHRS7, HDGF, RAB8B, HNRNPUL1, LAMB2, PRPS1, MCAM, CALM1, EFR3B, CRYAB, PCYT2, UBXN6, ANK3, ASPH, CUL1, DHODH, UBE3A, SAMM50, PACS2, DLAT, RANGAP1, DENR, CFL2, SLC25A20, ABAT, CDC16, COPB1, NPLOC4, CALD1, IMPA2, CAMK2B, PSMD3, MYH11, ATP6V1A, RTCA, PHPT1, TMEM38B, SEC63, VPS13C, PRPF8, EIF4G2, SERBP1, SRSF5, TRPM2, HSD17B4, ATP2A2, NUP188, AUH, LANCL2, CASQ2, SCCPDH, MT-ATP6, PALMD, TBCB, MCCC2, RPS25, TPP2, CCT7, AMPD1, ENO1, PGM5, GFM1, CFL1, FLNB, COQ6, NDUFA2, ST13, HSPB6, SLC25A31, DSTN, KPNA3, MARCKS, CPT1B, DHRS1, HHATL, ACAD8, HSPA9, CAVIN2, PRKCA, NMI, PLIN1, TARS3, OXSR1, ALDH6A1, MYOC, FSCN1, WFS1, SPTA1, KCNMA1, ARL6IP5, PACSIN3, GET3, PSMD8, SKIC3, LDHD, CCAR1, CILP2, NEB, SERPING1, GDA, YWHAH, OGDHL, SPCS2, ADIPOQ, MYH7, KLHL41, FXR1, FLNC, EGLN1, TXNL1, DPP3, TPP1, CSPG4, CRYZ, TMEM256, KLHL40, PHYKPL, PSMD7, PEBP1, ACOX1, NT5C, HK1, BAG1, HNRNPA1, ANK2, CNN3, PDLIM3, ABCD3, TTLL12, UBA3, EIF2S1, ENO2, U2AF2, RPN1, XPO1, ATP5F1A, PTGR3, PABPC4, PGP, DIRAS2, CTSD, ABHD16A, CYB5R1, NNT, MYL6B, OAT, SDHA, KRT76, HSP90B1, MT-ND1, AP2B1, ATXN2L, HSPA8, EIF3H, AHNAK2, GNB2, MSRA, RPL22, IDH3B, GSTM5, RHOA, USP24, HTRA2, CP, NDUFA12, FSD2, PPP3CA, RPL14, BLVRB, ARPC2, RTN2, GOLGA2, ALDOC, FKBP1A, SAR1A, EEA1, KRT5, MRPS30, ELOC, FHL1, EIF4A2, ACO2, VDAC3, TPMT, COPA, RPL35A, RNF14, NIPBL, COL12A1, HACD1, SPTB, SCRN3, NQO1, TSN, USP14, RPL6, ACOT13, EEF1A2, USP15, EFL1, HACL1, ACSF3, CANX, COQ9, ARL1, MAP3K20, NSF, APIP, WDR1, AOC3, KHSRP, PIK3R1, MFGE8, HSPA1L, NSFL1C, AHSG, SNTA1, ISLR, GOLGA4, HSPA1A, ACSL1, PSMD6, ABCB7, TPD52L2, PSMB4, RCSD1, SSR3, ACTN3, HK2, PSMC2, QDPR, MTCH2, IARS1, CAPN1, PRDX3, EIF3B, LTA4H, KGD4, TRAPPC8, COMP, HSDL2, ATP2A1, PSMA4, SEC24C, SND1, ATP5PB, SEPTIN6, PFKFB1, SLC4A7, EPDR1, GPX3, NDUFS6, MMAA, EML1, CAV1, MRPL2, NACA, MPDZ, JPH2, PTMS, TACC1, CLTC, ABCB8, APPL1, GPX4, PPP1R14C, TUBB, ACAA2, CLASP1, DUSP3, MRPL24, RHEB, EHD4, MYADM, EIF6, ATP5MG, PPP2R1B, PRPH, SMC3, PRDX1, EEF1B2, GLUD1, TIMM44, ANO10, BCL2L13, HSPD1, PRRC1, DNM1L, MYH9, UCHL1, NDUFB9, SLMAP, ARHGEF6, GSTM4, PLPBP, HOMER2, SIRT2, GART, TRAF6, TACC2, PURA, ACADM, MYBPC1, SPG7, USP7, NDUFB10, MYO1C, PTEN, PSMC4, MRPL58, NIF3L1, ADH5, INPP4A, DSP, PURB, MAP2K2, THRAP3, CSRP1, NDUFA8, LMAN2, CTSB, AGO2, PRKACB, ITFG2, ACY1, FKBP15, LGALS1, APOBEC2, FITM2, ATP1A1, FABP4, CKAP5, AGL, LUM, RAB3A, RPSA, IDH3G, HSPA12B, NPEPL1, DDX3X, PARK7, HARS1, TMEM109, CAVIN1, RHOG, VPS4A, NFATC2, CAND2, SH3BGRL, ACOT9, TOM1, DNM2, HIKESHI, DBT, KRT6A, COQ5, PDHA1, LAP3, NDUFB5, CACNA1E, SSPN, PACSIN2, LARP1, LRCH3, MATR3, VPS41, MT-CO3, SMTNL1, GIMAP4, NR1I3, PFAS, PYGM, PGM1, MT-ND4, CS, ATP2A3, PRDX2, COQ7, RPL7, EIF4B, DDOST, INMT, MYL2, EIF5B, NDUFB8, ANXA4, MAVS, MT-CO2, ACTR3, MYL1, RPN2, MRPL3, ATIC, EPB41L2, HSPH1, KCTD12, CRYL1, RNH1, CKM, HSPG2, MYOT, TKT, AK1, CARS1, GSTM2, COQ10A, KRT79, WARS1, ACSS2, TIMM21, VASN, PPID, RPS27, PSMC1, DCN, PPP3CB, GSTP1, ERP44, PDPR, CFI, PHYH, MYLK, TBCEL, CAPN3, NDUFA9, LYPLA1, APOO, MAPKAPK2, FITM1, PRMT9, LPP, ATL2, SLK, PRXL2A, GPD2, FUBP1, DCPH1, SSR1, ACADS, KIF21A, RTCB, CAP1, MRPS11, IDH2, NUDT7, NDUFA6, PSMA3, ANXA5, CKMT2, TNNC1, HMGCL, P4HB, NUCLEOLIN, RBBP4, ECHS1, TNNT1, ASPN, CAMK2D, SIRT3, PRELP, EIF3I, PTER, MTM1, SRL, GRSF1, RAB1A, GSPT1, NDUFS8, APOA1, TRIM28, PODXL, RAN, SUGT1, G3BP1, TIMM50, STIM1, CRKL, SIRT5, RAB18, ALDH1A1, ARHGEF7, FMO2, EIF4E, RETSAT, PLAA, MPI, TGM2, KPNB1, RPL28, OXCT1, NBAS, MYL11, PGK1, ACTR2, CTNNA1, H1-4, PLG, BNIP3, PDS5B, CLYBL, EIF5A, PRDX6, RAB5B, COX7C, EEF2, DDB1, PDLIM1, RPL5, METTL16, CRIP2, REEP5, SLC25A5, RACK1, PTPN11, DAG1, PAFAH1B1, C3, EIF4G1, EIF4A1, SYNE1, KRT2, NCDN, SNRNP70, OPLAH, LDHB, ACSL3, TCEAL5, MYH2, COL15A1, XPNPEP1, LMNA, NDUFC2, ACADSB, SLC2A4, CAPN2, GFM2, ALDH3A2, CKB, PDK1, VCL, NDUFB3, SGCD, PDIA6, CAPZA2, SLC27A1, MYH8, ME1, TNNC2, COL1A2, CASQ1, TNXB, PLIN3, DYNC1I2, AFG3L2, LDHA, STRAP, SURF4, RHOT1, MACROD1, ABCG2, HMGB1, MEMO1, SLC44A2, TNS2, CDC42, FHL3, ALPL, THBS4, ARHGDIA, HSPA2, RARS1, VWA5A, ACTR1B, YBX3, THOP1, NCLN, PAK2, CACNA1S, ADH1A, ABI3BP, NAE1, NOS3, MTAP, ATP1B1, SHMT2, UBE2D3, MTFP1, PEX1, ANPEP, CCT2, VARS1, CSRP3, SFXN3, PSMD2, PMPCA, ELP1, NOP58, GPX1, RCN3, BCKDHA, PTGES2, IMPDH2, HACD3, GSK3B, GPD1, KRT10, PHB1, GLRX3, SEC23B, ASAP2, ACOT2, HMCN1, YWHAQ, HSPA4L, ME3, FTO, BIN1, C1QBP, TMX4, PPP2R1A, CWC27, RAB3GAP1, ATP8A1, TXLNB, SH3BGR, RPL37A, ATP5MF, SMS, RAB21, SGCA, CCDC6, IMPA1, TUBA8, MYOF, DYNC1H1, PPM1A, UBR4, MYH10, EPB41, USP47, ETFDH, SEC22B, DPYSL3, RRAD, CMPK1, KCNA7, TECR, NES, PRKCSH, STAT3, MARS2, SEC23A, TOR1AIP1, RPS3, NDUFA10, UNC45B, ACOT1, ATP6V0A1, NDUFS4, NEFL, DNAJB4, ACTN4, PPP2R2D, OPA1, PSMB5, NAMPT, RBBP9, PDCD6IP, CSNK1A1, HSPB7, PTPN6, UBE2O, AARSD1, PAICS, HNRNPF, NQO2, H1-5, ACSS1, RABGGTA, PHKG1, TSLIG1, BAG3, MDH2, AP1G1, METAP2, CYRIB, OGN, GOLGA3, RALB, MSN, PGAM2, ARIH1, HSP90AA1, TMCC2, STRN3, PYGL, SPAG9, NDUFAF3, TRAP1, GMPPA, FLT1, AARS1, KRT77, SPTAN1, SAR1B, SOD3, TTR, HSPA5, RPS4X, CYB5A, UGGT1, YME1L1, MT-CYB, SYNPO2, DNAJA2, NEURL2, COQ3, DNAJA3, AHNAK, CDH13, GAPVD1, NAA15, EPHX2, XDH, ELAVL1, RNPEP, FLNA, HMGA1, RPS6KA5, L2HGDH, RPS6KC1

Column: 42003_2019_405_MOESM4_ESM.xlsx-volcano_plot_Sol_WT-dKO-Sol_upregulated
Caption: myofilament structure using sarcomeric α-actinin 2 indicated normal sarcomerogenesis (Fig. 1b, c, Supplementary Fig. **1d, h**)  Supplementary Data 1
Genes (56): DNAJC5, NDUFV3, HSPB1, RPL6, MYH1, RPL4, SYNGR2, TMX2, YBX2, IVD, NRDC, MYH9, NQO1, GBE1, TPPP3, ARL8B, MVP, RPL8, RPL15, HSD17B4, MYOT, NR1I3, KRT1, RPS4X, MYH11, PRRC1, ABHD12, SCP2, EFL1, NUDT7, RPL28, PRKACA, CRKL, STBD1, CASQ2, RPL35A, KRT16, HDHD5, EPHX2, SSR1, MYBPC2, TCEAL5, KCNMA1, CAT, TXNRD1, ALAD, EFR3B, UBR4, SRSF5, ACOX1, CKAP5, PBXIP1, GSTO1, ASAP2, KRT5, FXYD1
